Paper: PMC2796276
Source: Rummagene, which extracts columns of genes from supplementary tables. Genes are given as human symbols even where the study used another organism, and not in the table's order.

Column: v1.xml-Table_2-Gene_Symbol
Genes (29): ANLN BIRC5 BUB1 BUB1B CCNB1 CCNB2 CCNE2 CDKN3 CENPA CENPF CEP55 CKAP2 DLGAP5 EZH2 H2AZ1 KIF23 MCM2 MELK NEK2 NME1 NUSAP1 PCLAF RACGAP1 RRM2 SQLE TK1 TOP2A TTK ZWINT
